Paper: PMC9220099
Gene lists read by software from the paper's tables and supplementary files (Rummagene). Names were converted to human gene symbols, whatever the organism studied; row order is not kept.

Column: biomedicines-10-01284.nxml--Gene_Name
Caption: Considering where FABPs are expressed, FABP4 and 5 might be related to PDAC growth (**Table 1**)  FABP family members and their distributionFABP1FABP2FABP3FABP4FABP5FABP6FABP7FABP8FABP9FABP10FABP11FABP12
Genes (10): FABP3 FABP9 FABP5 FABP2 FABP7 FABP6 PMP2 FABP1 FABP4 FABP12
